Paper: PMC8017237 (part 3 of 4)
Gene lists read by software from the paper's tables and supplementary files (Rummagene). Names were converted to human gene symbols, whatever the organism studied; row order is not kept.

Column: Data_Sheet_2.XLSX-Genelist_dosage_acquired-gene_symbol; Data_Sheet_2.XLSX-input_gene_lists-dosage_comp_acquired
Genes (389): HOMER1, ST8SIA5, SLC44A1, C9orf72, KIAA0825, IL11RA, AGTPBP1, PHF24, TRPM3, POFUT3, ANKRD55, POLR1E, VCAN, SMIM15, NSA2, DHFR, RNF170, SKIC3, RFK, DGKQ, SGTB, TTC33, RANBP3L, B4GALT1, GDNF, CCBE1, SLF1, ELAVL2, COMMD10, PAM, NCBP1, AUH, RHOBTB3, ZNF367, ITGA1, LVRN, PUM3, ATP5F1A, TARS1, MPDZ, PLPP1, GIN1, PRUNE2, ZNG1A, TDRD7, JMY, MELK, RPP25L, TPGS2, ARK2C, GLIS3, LYRM7, CARNMT1, ERBIN, SERINC5, NAA35, GFM2, MCTP1, XRCC4, PGM5, FN3KRP, PRLR, FKTN, SMU1, TMEM167A, NUDT12, PLIN2, XPA, KDM4C, F2RL2, CHSY3, HAUS1, TNFAIP8, DMRT2, PSIP1, LURAP1L, CDC37L1, HDHD2, LOXHD1, MLLT3, UGCG, SMAD7, ANKDD1B, SREK1, GRIN3A, PRR16, C18orf32, GADD45G, ARK2N, SMARCA2, PALM2AKAP2, GAK, MCC, ESM1, CA9, LIFR, SREK1IP1, AGGF1, PIP5K1B, CELF3, HAUS6, ACO1, PIGG, CTSL, SPIN1, CERT1, ISL1, LMBRD2, F2RL1, SRP19, ZNF608, SPTLC1, NR2F1, BRIX1, RGS7BP, PINLYP, SEMA4D, TRIM36, SCAMP1, DCP2, SLC24A2, RIMOC1, PIGO, VPS13A, IQGAP2, CCNH, PTGR1, SLC1A1, CCDC152, NPR3, NPR2, MYO5B, ZNF366, FBXL17, PHAX, LPL, SMC2, C5orf34, ARL14EPL, THBS4, TEK, CAMK4, KIF24, REEP5, CPLANE1, FOCAD, ATOSB, CFAP53, ALDH7A1, ELOVL7, PTBP3, TMOD1, PAIP1, SNAPC3, BRD10, MEF2C, ARRDC3, UBAP2, RIT2, ABCA1, EPG5, GBA2, TLE4, RPS6, DMXL1, SMN1, GHR, CDC14B, SNX2, DAB2, DENND4C, PPIP5K2, NIPSNAP3A, ISCA1, ARB2A, FBXO4, NFIL3, POLR3G, AP3B1, NANS, IDUA, RNF38, FER, TMEM175, RGMB, SLC26A1, AQP3, ARL15, NUP155, PGAP4, KANK1, FAM219A, OXCT1, GLDC, APBA1, NOL6, JAK2, CDC25B, AOPEP, NMRK1, CKS2, SHC3, FNTA, UTP15, KIF27, CORO2A, RLN3, SLC12A2, DIMT1, TMEM267, WDR70, NFIB, SIGMAR1, LNPEP, LINGO2, RIGI, POC5, RAD17, TENT2, MACIR, MTX3, TOPORS, SYT4, SLC27A6, PDE8B, APC, TSTD2, CDO1, DCAF10, PIK3C3, PPIC, DNAJC21, MTMR12, CDC42SE2, PLK2, TMEM8B, ISOC1, FGF10, SLC35D2, RORB, NRG1, DNAJB5, PIAS2, MOCS2, HABP4, SECISBP2, CCDC112, TUT7, ALDH1A1, FAM169A, CRHBP, FCHO2, SNCAIP, DNAJC25, EFNA5, SLC71A2, MRPS27, NDUFAF2, RASGRF2, DTWD2, FST, LIPG, BTF3, DNAI1, CNTNAP4, FBP1, ARHGEF28, AP3S1, DHX29, MUSK, FRMPD1, RPL37, NNT, DIRAS2, SNX24, CEP120, DNAJA1, BDP1, PCSK5, RASA1, AK3, CTIF, PTPRD, C5orf63, TYRP1, GOLPH3, PRDM6, SLC14A1, EPB41L4A, TRIM23, ADAMTSL1, CEMIP2, MAN2A1, CETN3, RAI14, PSAT1, KIAA1328, ZCCHC7, GDA, ENC1, FSD1L, VLDLR, S1PR3, PGGT1B, PARP8, SEMA6A, LYSMD3, ERMP1, PDZD2, HMGCR, SPEF2, GNE, PDE6B, ST8SIA4, NLN, CWC27, PRKAA1, DAPK1, HSDL2, ANKRA2, CPLX4, PTCH1, SLC38A9, SUSD1, OSTF1, RIOK2, GRAMD2B, MAP3K1, SH3GL2, LSM5, IFT74, NTRK2, TXN, RNF20, SLC30A5, MTAP, RAB3C, CNTFR, HCN1, ADAMTS6, UHRF2, CPLX1, MAMDC2, NIM1K, POLK, APTX, ZFAND5, ELP1, ROR2, LHFPL2, UBQLN1, KCNN2, FEM1C, SLC49A3, SNX30, HSH2D, PDE4D, HEXB, GNG10, IL6ST, SETBP1, HOOK3, SLC25A46, PRXL2C, PIK3R1, GPBP1, SKP2, RICTOR, GOLM1, HSD17B4, PPWD1, RIC1, HMGCS1, SRFBP1, NXNL2, SSBP2, LRRC70, DEPDC1B, TMEM161B, SELENOP, MSH3, RAD23B, RXFP3, ECPAS, CAST, IPO11, LPAR1, GTF2H2, TTC39B

Column: Table_15.XLSX-input_gene_lists-CpG; Table_13.XLSX-age-gene_symbol
Caption: to pattern specification, regionalization, embryonic organ development, sensory organ development, developmental growth, and axonogenesis (**Supplementary Table S15**)  Functional enrichment analysis for genes differentially expressed and methylated during neurodevelopment  Click here for additional data file
Genes (2329): TAF12, MAN2A2, NUF2, NRN1, DPH2, TNKS, THOC5, PMEL, SLAMF1, MCOLN3, MBNL1, MRPL58, TTC36, CAMK2G, DDX25, PPIF, POFUT1, BLTP3B, TSPAN10, CAMK2B, TUBGCP4, CALR, C11orf96, HS3ST3A1, WNT2, RHBDD2, MREG, MPEG1, KLF15, PTGS1, DNAJB2, SDHD, EIF4E1B, KLC4, RTN1, ARVCF, EMILIN1, SERPING1, CCDC137, UNC119, CELF3, SOD2, PITX2, ADAMTS1, LYAR, AK1, DLX2, MAPRE1, LDHB, TMC6, TEKT2, NPTX2, CCNA1, EFCAB14, MSI1, AGBL5, SLC35D3, FNDC4, ZXDC, LYSMD4, PACS2, SACK1G, EARS2, KIF3A, DET1, CORO6, P2RX3, NSUN4, LYPD1, ALKBH5, TSTD3P, SNIP1, EPHA5, AIG1, DUSP10, APBB3, HTR5A, ST6GALNAC5, ETV5, GIT1, TPP1, RRP8, LARGE2, VEGFA, CNNM1, TSPAN2, PYROXD2, NLGN3, KCNG3, SUSD3, SERHL2, SPRTN, FAM32A, ZNRF2, WWC1, GDAP1L1, MSRB2, MAP2K2, TSPAN6, SMARCD1, SLC25A5, FBXL16, NALF2, AKR1D1, TWSG1, ASPSCR1, YWHAQ, EEF2, LIPH, FA2H, NMNAT1, LMTK2, REXO1, MAGOH, FSTL1, OSCP1, KCNH4, SMAD6, NTS, PTDSS2, PON2, GRIN2C, RBL2, GSR, LONP2, CRYBB3, NEFH, GAB1, HECTD3, LHX9, PARVB, SOX9, PIGT, NEURL2, MMEL1, KLHDC2, TPBGL, NCOA6, OPRL1, HDHD3, YJU2, SDCCAG8, SLC22A5, C1orf21, THBS4, THBS3, UTP3, MAST2, KCNH7, NEUROD4, GTPBP1, VMA12, ANKRD66, ATXN1, IFRD2, DUSP23, GPR27, CALB2, TUBB4B, TFAP2A, GALR1, CA10, OLFML2B, PABIR2, UQCRH, MORN5, VSIR, SGTB, CDC34, PIANP, DRD5, FDXR, RAP1GAP2, RFLNB, TRIM25, C2CD4C, DCXR, KRAS, SLC25A10, USB1, ERP29, HCRT, RUNX2, ONECUT1, DDAH1, POLE4, TCF3, DERL3, SOX30, CLRN1, CLK2, ASPG, ABL1, ARHGEF7, RIPK4, MSH2, EFNB2, PSME3IP1, PKD1, CIITA, ZFAND2B, ZBTB39, MTUS2, SERINC4, SOX3, SEC31A, C22orf23, SLC66A1, NUMA1, SLC25A48, MTNR1B, POLE3, HS2ST1, GALNT5, PRDM8, HK2, AGXT2, SCAMP2, RPL36AL, HNRNPA0, TOP3A, PARP8, FKBP8, SUV39H1, FBXW4, POLR2L, HSPA5, MRPS12, NDUFB8, TMEM41B, MTFR1L, SESN3, PAG1, RASD1, DPM1, CLPX, MTCH2, CHLSN, ALAS1, ARF6, PXDC1, NEK5, TMEFF2, WNT5B, HES1, CHSY3, DLX1, MAPK8IP2, ADI1, ADGRD1, NKAPD1, PPT1, PDE4B, COL4A5, RNF123, ANKRD13B, DNMBP, OXLD1, PARP6, PLXND1, GFOD1, B3GAT2, NQO2, QTGAL, PEX5, IRF2BPL, PDE11A, KDM6A, TUBG1, LRP1, GNG7, LIMD1, COG4, HPDL, CACNA1H, SCUBE2, CDC6, SEPTIN5, LRRC41, DCTN4, CNOT12, RASAL2, FAM181A, PTPMT1, SFRP2, UBR2, RPL4, NME6, RELT, ATRAID, PRKD1, UNC5A, GMPPB, CBLN2, DCAF7, BUD31, PGF, NIP7, SNAPC4, UROD, GALNS, SENP1, GAN, LHPP, SP8, CITED4, CHEK1, CDK3, CABP2, UBE2E1, NCS1, RFC5, BCL11A, HTATIP2, FGF18, CDC25B, UBL7, ZBTB2, HYI, RBMX, PAPPA, DCUN1D4, MEX3D, PLA2G10, RABEPK, CBFB, H2AC20, DOCK7, VSNL1, SCP2, GALNT14, MED13, DDX46, THUMPD3, CSF3R, HMCN2, SLC49A4, CPSF3, APH1A, C2CD5, TBC1D22A, NEUROG3, GNAT2, CLIC4, YIPF3, CHRNA7, PALLD, BHLHE40, TOP1, WHAMM, CPOX, SETD6, SLC17A6, VWCE, SPEG, OVOL2, MVB12B, ARG2, FOXO1, PLEC, RBPMS, KCNMA1, ST6GALNAC4, RAB5IF, FRMPD4, OTUD4, TPBG, SLC39A11, TFAP4, NPTXR, PRKCB, NSA2, UBE2QL1, CD55, LRRC3C, ZNF536, KMT2D, SLC35B1, TOR3A, INPP5A, ERCC6L, SH3PXD2B, VIP, MFSD12, DFFA, CDIN1, CHURC1, NAP1L4, GPATCH3, MRPS26, PCYOX1L, TNR, FAM181B, LRRC59, PIF1, VPS33B, CBARP, ZNF276, OPN1SW, UPRT, SFT2D1, IMPA2, MPPED1, CYP26A1, HPSE2, ARHGEF11, NDST4, TFG, RRAGA, SLC51A, LMO4, ICMT, NEUROG1, ADPRH, NDUFV1, ATP6V0E2, ING1, H3-3B, RPL7, FKBP10, ELAPOR1, LRRC45, SMG6, GCHFR, METAP1D, ADORA2B, MTCL3, MARVELD1, MOB2, H2AZ2, COL13A1, KDR, PTGER3, RARG, C1orf159, VSTM2L, WDR90, N4BP3, PLXNA2, PLEKHG5, ST6GALNAC6, RPL26, DPYSL5, AAAS, HHIP, FLT1, SRRD, CYP4B1, TBC1D10A, ARHGAP24, MT-ND2, RMND5A, ANP32B, SH3RF2, DDX43, MSI2, MAFA, MORN4, PREPL, MFAP1, ZDHHC5, ELF2, NOG, ELMOD3, NR2F6, NECAB3, AHCY, ETV4, CCDC124, STARD3, PPME1, KAZN, RARA, POLR1B, SLC2A12, RSKR, YKT6, HTR1B, PLEK2, STK16, TAF1C, MYCL, SH3RF3, EPHA1, PRKAG2, HCN3, E2F4, SP1, UBTF, IRS2, LTBP2, CAPN2, TERF2IP, RPL8, FOXJ1, CYP46A1, GNAO1, SLITRK5, GAS1, ACTC1, VMP1, FAM20A, POMGNT1, GPSM1, FOXL1, LYPLA1, RPL17, TBC1D2, RPA2, CALCB, POLB, UTP6, USP30, SOX5, CARMIL2, PFKL, LANCL3, ADGRA2, DLG3, NSG2, TSHZ3, NELFB, SIRT7, SIX2, TGDS, STK11, FBXO48, P4HA2, FRZB, APOH, P3H4, GRIN1, NPM1, AAR2, S100A1, SIX3, GRTP1, CHM, CCT3, NOL7, CALM1, DRD1, DOK3, EMG1, LAMP5, DCX, RASSF1, TMEM80, EIF4G3, MRPL44, TNS3, ARID1A, NUAK1, ADAMTS10, RREB1, LRRC47, KCNV1, DIPK1B, NOP10, PCYT1B, RDH11, PIK3R2, TMEM150C, DNAJB4, SVIP, STON2, FANCM, TIMP2, MICOS10, UAP1L1, B4GAT1, WHRN, SLC52A3, FGF22, ADORA1, ITGB1BP1, EMC3, COMMD2, NKAP, LIN28B, MAPRE3, SLX9, ARHGEF6, GABRA1, CLP1, GADD45G, CDT1, ZNF717, FGF9, ANXA4, TMEM52, PRKDC, CFAP77, TMEM150A, BAG5, WDR53, CEP131, ENTPD4, PPM1G, NUDT16L1, RPSA, SLC5A11, CCT6B, CAMK2A, TBC1D24, IL17C, ACE, TMEFF1, TUSC3, MRPL16, NRXN1, DAD1, RAX, PLBD2, TFAP2D, MN1, MED13L, TOMM70, SLC49A3, DLGAP4, PAK5, KIAA0930, DOT1L, SLC38A2, WDR59, ENOPH1, IFITM10, HPS5, CACNB3, PAPPA2, EBNA1BP2, VPS51, PHF21B, REPS2, SMNDC1, RGS9, ABHD8, TAL1, CLEC3B, OPCML, SSPN, ZNF618, TIMM10, EDF1, ASIC4, GORASP2, TRIB2, HACD3, NCOR2, CCN2, SLC20A1, TBC1D30, DYNC1I1, SNX33, POLR1C, COA4, YRDC, TCERG1, CFD, CNTNAP1, SACK1A, AARS1, SGK1, FEM1B, SLCO5A1, TRAIP, UBE3A, POLDIP2, GATAD2A, GNL2, SCRIB, TSPOAP1, UBE2G2, ARHGAP45, MAN2C1, FAT2, COL9A1, AMH, SET, SSRP1, TRUB2, PBX3, PDLIM1, HS6ST1, GSTO1, SHCBP1, TIMM9, DNAAF5, HPS1, ENTPD8, MCM4, FAM174B, C1QTNF6, ATF7, CEBPB, SDF4, ARL9, TMEM25, RRM2, CNTRL, EMILIN3, POLD3, P2RY12, NKAIN4, DTD1, PDZRN3, PNPT1, MEX3A, DEF6, ABI2, LRRC75B, GPR149, CSMD2, ROMO1, PAK4, ATP6V0A1, RASL12, NID1, CLCN6, SNAP91, C1QTNF5, CCDC102A, MAB21L2, KAT2A, ADAM8, LCMT2, MKX, PPAT, GABRG3, ADARB2, SPG7, STUB1, FOXP2, SH2B3, UBIAD1, MED16, KIAA1549L, RAB33A, ZBTB8A, PRXL2A, DRG1, EIF5B, LAMB1, SCAMP3, SERINC3, SAMHD1, INPP5D, RND2, EHD3, APAF1, ACSF3, MXD3, RHOU, RAVER2, PPM1M, AP5S1, SH3GL3, STK32C, ETNPPL, GPR6, TMBIM1, PROK2, AMD1, GDNF, NAAA, BCL11B, QSOX1, ATP2A2, ELAC2, ATG7, LEMD3, ACBD3, FZD8, CMPK1, GNAI3, XBP1, GPR158, PLAAT1, KCNC1, TMEM64, JMJD8, NEGR1, SF3B4, PGGHG, GABARAPL1, SEZ6L, MT-CO2, SORD, GFRA2, FRMPD1, PARPBP, PDE1B, TMEM63C, SKOR1, PPP1R7, IDH2, NUDCD3, NSUN2, ENGASE, TSLIG3A, DCTN6, AP1M1, PCGF6, TCF25, COL2A1, GCAT, ABHD17A, PISD, CACUL1, GNG5, CTPS1, SH3BGRL, TBR1, KIF12, NTRK2, MNT, LIMD2, SOWAHB, NGEF, GLT1D1, SLC25A39, CRB2, ELOA, UAP1, SACK1D, SATB2, POLRMT, ANKRD29, TPM2, GORASP1, EFNB1, PDE10A, SHISA2, PRDM16, LHX1, GPR75, FLNB, MYO1A, RFX4, LRRC75A, SRSF5, KCTD8, VBP1, ASS1, KCNN3, KLHL27, INKA1, SAP30, SLC27A3, SLC4A2, WWP2, RPTOR, SPAG6, DNAJB14, KAZALD1, WNK2, TNPO1, TOM1, ELMOD1, RGS9BP, VPS4A, PAQR9, NDUFAB1, APCDD1L, RB1, ARL1, AHR, HSPA14, GALNT16, GPC3, TERF2, NHERF2, ECHS1, MPI, MUTYH, GBA1, DLL1, FLCN, GPR78, AEBP2, C8orf76, PHYHIP, NXPH1, DECR2, WNK1, ALDH1A2, ATCAY, PTPRO, RIMBP2, SLC4A11, VTN, DNAJC5G, DSCAML1, MCF2L2, MIDN, GRSF1, MRPS11, ZNRF1, TTLL13, SIX4, CCDC28B, WIF1, COX10, FBXO41, SIX6, LEF1, AQP11, GJB1, TPP2, GSX1, CRTAC1, ANKRD13D, AIFM1, PHF13, EPC2, EMC2, FAM187A, STUM, SHISA6, CRNKL1, RHOG, FEZ1, TARBP2, GNA12, NR2E1, LZTS1, PCTP, UBFD1, ZBTB6, OTX2, NAIF1, NFKBIZ, DALRD3, CAV1, MEGF11, UBASH3B, ARHGEF17, CACNG4, GTSE1, METTL22, SRA1, SBDS, MCPH1, VSTM5, ALG14, RPL13A, SSBP3, PDLIM7, LRWD1, ANKZF1, C17orf58, FILIP1, IL2RG, SLC6A2, NBEA, CUX1, MT-ND5, TUBA1A, TMEM38A, NMUR1, XKR6, TFPI2, SLC38A10, CDH23, NPLOC4, NSMF, RHOF, MAN1A1, MEIKIN, MYC, KLHL11, FTL, MED1, SCAPER, CRMP1, TYW2, TMEM35B, WDR7, POLD2, CEP192, DEPDC1, HMX2, NOA1, MPHOSPH6, NUP160, SALL1, WDHD1, KIAA2013, CTNND2, ST7L, TBC1D1, LSM1, ASIC1, USP36, GRK5, TM9SF2, LHX6, RASL11B, CHAC1, BAIAP2, RND3, MRTFB, TMEM114, RBM19, DSCAM, TLCD3A, INTS7, CABP7, PDGFRB, MEIS1, TAX1BP3, PCSK2, NRBP1, LMBR1, ANKH, RGS11, RPL35, DENND1A, ARL4A, NAPEPLD, SEMA4B, NDUFAF3, RPL10A, G0S2, FZD2, SLMAP, LYPLA2, COL1A2, PRXL2C, THOC3, RPL35A, REEP5, ACSL1, NCAN, WDR1, DOC2B, FUNDC2, FGF8, COPE, CACNA1B, TAS1R1, GDA, CHGA, ANPEP, DHX58, SNRNP35, DHX30, KLHL36, MARVELD2, ITPKB, NHSL1, GRAMD1C, SKP2, FAF2, EMX2, DBNDD1, MATK, RPLP2, DBN1, FAU, MLST8, CRBN, NKX6-2, MTARC2, SYT7, FKBP6, HVCN1, TMX2, DCHS2, CFAP70, P4HB, PEX16, MCRIP2, FOS, DLX6, UNC45A, FLII, RAB14, FGF13, AP4B1, ZFAND4, CRIP1, VSIG10, SHROOM3, MTDH, COX14, ZC3H18, ANGPT4, CAD, DACT1, FLI1, RWDD4, COLGALT2, COMP, ZGRF1, MSL1, CXCL12, PRIM1, PRPF3, USP37, TMCC1, GPC1, LARP4, HMCN1, TRA2B, VPS25, MAPK14, VPS36, TTC1, BRD7, FSCN2, CASP9, SLC43A3, SLC18A2, PRPF19, DMD, FBXO22, FAM89A, EIF1AX, RAB34, ARFGEF1, ANXA5, DEPDC4, P2RY1, SLITRK2, ZDHHC22, GNG11, CRH, TMEM120A, MAB21L4, GPI, KCNJ5, CCDC88C, FAM221A, YIPF6, RAPGEF5, GATA2, B4GALT7, ACOT12, GATA3, CNOT8, EIF2AK2, POLA1, FDX1, APC2, FREM2, EPHA3, SMG1, PAMR1, MKNK2, TIMP4, TBXT, PAXBP1, SLC30A2, HSPB8, SERPINI1, BAX, GAPDH, SMYD2, PITHD1, CCNDBP1, RAD51, SYNPO, PSMD5, GRB2, SELENOT, PURA, PSMB2, RNF166, LRRFIP1, KLHDC8B, TAF7, BRF1, ARAP3, NCAPH2, DCAKD, PTGFR, SUPT4H1, TLE4, GM2A, PLLP, FSCN1, MRM3, NDUFB3, MRPS23, B3GNT5, NDUFA10, TGFB2, PCMT1, GRIN3A, ABHD12B, MND1, MCM9, ATP1B4, C1QL4, B4GALNT4, PIN4, RASSF8, CBX8, GDF11, FIBIN, FADS2, SMDT1, PPL, SLC45A1, POFUT2, COL26A1, AFF3, KRT7, STARD8, MCTS1, ALKBH4, AIP, SNX21, CFAP36, RANBP3, CNPY3, TEX264, SLC17A9, NR4A1, SNAP25, FOXO3, ARL4C, SLC38A8, ITGA6, SWAP70, ST3GAL3, KCNK15, EHBP1, BICDL1, NEURL1, GALC, CMTM3, COQ4, USH2A, RRP7A, SGSH, CYP20A1, PDRG1, FOXC2, SYNM, TOP3B, KCNN1, TMEM132D, SLC26A11, COPS7A, SRD5A2, ALX4, EFCAB5, ZNF346, THYN1, CRABP1, EBF3, NDUFA8, YDJC, ACTG1, PAX6, CFAP74, IQSEC1, CDKN2C, SLC6A11, NICN1, COG1, PDK2, CNBP, SYNCRIP, HAPLN3, UTP4, NT5DC1, RSPH3, MEGF6, BMP2, RAB11B, M6PR, NPR3, CKAP2, VIM, TXNDC9, TPD52L2, DEGS2, SDC3, FBXL15, NKX6-1, ABTB1, NIN, KCTD16, NEIL1, TAF4, NKD1, DCBLD2, KCNA4, APBB1, NFIC, FGF1, HNRNPA2B1, LCORL, STAB1, THAP9, RUNX3, SFRP1, SIKE1, LYPD6, KLF4, EWSR1, BCS1L, MLXIPL, METTL26, FGFR1, CWC25, AIRIM, ERN2, PABPN1L, DNALI1, DOCK10, OSBP2, MT-ND3, NCKIPSD, TPM3, ABCD4, ZNF76, CHCHD6, ARHGAP17, LSM14A, MIS18A, DYNLT2B, TRIM14, ONECUT2, RSRP1, CCNYL1, SLC30A3, SWI5, PCDHB3, MCF2, LRCH2, AEBP1, HEYL, ALKAL2, ARPC5L, NBAS, SLC25A1, GATM, EBF2, CDH9, MCRIP1, NUDT8, LHX8, RERE, KHDRBS3, ADAMTS5, DTL, UBE2R2, B3GALT6, FUCA1, SGIP1, DGCR6L, SCNN1A, EPHA4, NCBP2, NCEH1, LTBP1, WNT7A, PHETA1, XKR7, RNF207, MAT2A, ESYT3, NAPB, LVRN, TMEM231, NEU4, EDN2, FAM78A, SEMA3D, LDAF1, STAT1, TMEM266, YBEY, POLR3A, CAMTA1, MYOT, FMN1, BNIP3, ADCY8, LMAN1, COL25A1, TACR1, SHMT2, TRIP11, RAP1A, ZBTB48, ANP32A, ZC4H2, NARF, GDF1, NUDT5, CCDC177, ARID5A, FMNL3, TENT5B, MANSC1, PTCHD1, MEF2D, CMC2, PROSER1, NSMCE1, SEZ6, BTBD17, HES6, GAREM1, MYOM3, NPR2, BAIAP2L1, SCPEP1, NREP, FGF20, PIDD1, PHLDB1, ASH2L, IGDCC3, CHRNB2, SLC6A8, PSMD2, LBH, TMEM170B, MAST3, NMBR, MAPT, GAD2, DDX27, MIF4GD, TAF5, GAD1, KCNK2, TTC7A, PRPS1, NETO2, ENO4, LAMA3, TYRO3, NT5C3B, RNF220, ARFIP2, EBF1, PDE7B, WWC2, MYO19, NHLH2, GPAT2, GSK3B, ABR, CDCA7, GRM6, FAM3B, LRATD2, NEIL3, NTN4, CFAP53, BFSP2, NONO, HK3, TSC22D3, CAMSAP1, MT3, PIGA, RASGRF2, ORMDL3, ZMPSTE24, GSX2, PITPNM1, SLC6A14, SKI, KDM2B, HCN1, VEGFC, NAA15, WNT1, SRR, ADAMTSL2, GINS4, PLEKHG3, TBL2, CIB3, MEIS2, ADRA2A, CXXC4, PAAF1, LRRC49, LHFPL3, ADIPOR1, PLPP3, AFF4, CHST2, ZNF710, CD300LG, CLTB, RCN2, HUNK, GEMIN6, CABP1, COPS3, KCNK12, FEZF2, CDH2, MYBL1, LRRC73, DPF3, SLC27A4, HARBI1, GHSR, RPL11, SETD1A, NAV1, CLCN5, SLC4A3, FURIN, NPR1, CCDC85A, TXNDC17, CRLF3, HMGCL, ALG3, GIPC2, GUCY1A2, WNT6, ACADS, RAP2C, KLHL21, KEAP1, USP21, ACAD10, PNMT, CIB1, CAMKV, PHB2, RBM45, TYMS, SLC12A5, GAS7, COMTD1, HAPLN2, PRKCH, CDCA8, BCAR1, CCNG1, CERK, P2RY6, CDC73, RARRES1, NTN1, UBTD1, NT5C1A, AFDN, EPAS1, DLL4, GALNT7, TGIF2, NEFL, MRPS35, GSN, FAM162B, LRBA, ZFP36L1, AOX1, EXOC7, FCSK, KDM5B, MAOA, DMAC2L, ATP5MC1, VPS13D, HSPH1, PRTN3, TMED3, FLNC, SDF2, JAG2, CERS2, SLC8B1, KCNJ10, TMEM170A, ELAVL1, FASTK, FAAH2, CHPF2, PER3, CC2D2A, RBM24, SLC61A1, CNP, ACBD6, VPS26C, POPDC3, CBX4, CDR2L, EVC, ABHD3, SLC6A17, HM13, TSHR, TUBB2A, TK1, PI4K2A, SUFU, LHX2, KSR2, TMEM175, SFI1, LRRC3, ERI3, BROX, CDC42EP4, TFAP2C, PLA2G2C, DDHD2, MKI67, POLR2E, TANC2, DUS1L, FRMD3, LRP2BP, SCUBE3, DGUOK, WNT5A, VAX1, CASP6, SYN2, CGAS, MIP, RAB20, MTSS2, ID4, YARS1, FZD5, STIM1, PFKFB3, ORMDL1, CFAP73, SIMC1, SYT12, GPD1, TEDC1, MAD2L1BP, TPRG1L, CDA, NKX2-2, SLC37A2, KXD1, ARRDC2, CAT, CYGB, ESS2, TBX2, EGR1, CELSR3, GRB10, SLC38A3, CDC42, USP43, TTC12, WNT7B, BICD2, SNX4, RPS6KB2, FOXD2, SUGP2, PLEKHJ1, GRP, TTC17, S100B, HYPK, CDK9, DCAF12, NXNL2, MMGT1, RPL29, GPR37, CRYBA4, MRPL35, RPL23A, ELL, RBSN, BUB1, DCAF6, CCNG2, SLC2A13, PSEN1, NPHP4, CREG1, VAC14, CTSS, USO1, RETSAT, TMEM200C, THAP4, RAP2A, PENK, PCDHAC2, MYO1D, ADAMTS8, MNAT1, MFAP2, SCARF1, SLC9A5, PSMB4, INTS15, UCHL1, PTCHD4, PPP6C, INSM1, LAMB2, HEY2, TMEM59, LOX, NEUROD2, LLGL1, COG8, EIF2B4, SHC2, LY6E, DAB2IP, RPS6KC1, TMEM222, ENG, CD80, CPNE9, ADGRB1, RILPL2, WDR73, CCND1, RTCA, CDK2AP1, EGF, GRINA, ZBTB16, CLINT1, AP3S2, KLHL23, ENDOV, IL17D, RAD54L2, OASL, HAUS2, POLR1E, CXCR4, AK4, RBL1, ATXN10, CNEP1R1, CDC27, TTL, BUB3, CLVS2, FGF10, RDH14, BRPF1, COPG1, PRDM12, FZD7, BMP2K, DERL2, NAXD, POP5, LDLRAP1, USP2, THBS2, GLTP, CCDC51, FAM43A, ACOX2, SHC4, ZIC4, TLL1, HNRNPDL, CDK5RAP1, CPAMD8, HIP1, SLC4A1AP, OPTN, MINDY2, NLE1, RSPH9, ECE2, H2AZ1, SAAL1, LRATD1, TOX3, KMT5B, SHH, FMN2, CHMP2B, ST8SIA2, RPS11, NR3C1, CNMD, ABCC4, FRAS1, IMMT, ZIC1, FOXN4, HCN4, ADGRD2, MAPK8IP3, CEP78, LMBR1L, KIF4A, WIPF3, SLC32A1, NIPAL3, GMPR, ANKRD34C, EXOC6B, KLF8, CFAP144, TMEM260, SEPTIN4, PLPBP, UQCRC1, GOT1, NPFFR1, TAC1, LAMTOR3, VANGL2, PAQR3, COIL, CDK10, MXD4, CHCHD10, TLE3, SMPDL3B, MMP15, CCDC28A, BRI3, PAN2, FAAH, SLC25A14, VAMP1, ELN, S1PR1, H1-0, SEPTIN9, NOL12, FANCE, RMI2, RPL22, GRM1, NDUFS7, SH2D5, TMEM51, PTPRN2, AGRP, TMEM97, UBXN6, RRAGD, TM6SF2, GRHL3, FXN, IGFBP4, SIK3, POMT1, CCND2, PAM16, PLCG1, EPCAM, UHRF2, TMEM128, OBSL1, GJE1, TGFBR2, CSF2RB, HDDC3, KCNA5, CCNF, OBI1, LDLRAD4, RFLNA, ADD2, BORCS8, TNRC6A, SMARCB1, GPD2, TMPRSS12, COL12A1, SCN2B, OTUD1, DAP, FHIP2A, TULP4, RABL2A, SHOX2, RBFA, CHEK2, MPV17L2, SLC30A7, BORCS5, ANK2, PPP1CA, SLIT1, ZFYVE27, SLC16A10, GRIN2A, DRC7, RPS6KA1, RFXANK, DLX5, LPGAT1, ATP10A, PYCR1, HSF2, NES, CHCHD2, IFT81, VWC2, SP5, ZNF593, CYBA, ZIC3, ZNF503, MYD88, MAP2K4, COL7A1, B3GNT4, IGSF9B, DAGLB, STN1, TMX4, FGFRL1, DESI1, CA6, VAMP3, INPPL1, SHC1, PRKAR1B, ERBB2, NDUFS6, IRX2, XRN1, R3HDM4, TMEM109, RPL6, HPS6, FAM234B, GRK2, DUSP8, HCN2, CSNK1D, RMP64, RPL19, SOX18, EVA1A, DNAAF10, JAGN1, ILK, RETREG2, GNAL, ANKRD9, UBA7, MKRN2, VAMP4, NKX2-4, PDGFD, GMNC, RPS15A, TBX18, CELSR1, MARCHF11, BTG1, SOX11, ALDH3A1, CBX3, HRAS, BSDC1, CAPZA2, MTA2, PWWP2B, SARM1, LUZP2, RPS10, PDZD11, SNUPN, TFAP2B, BRINP2, MRPL38, SCOC, KCNAB2, SFMBT2, SRSF7, SFSWAP, BAALC, PSD, TP73, LRAT, TMEM74, TRRAP, FANCB, GPR137C, ACO2, FZD1, KAT7, MIEF1, SAMD11, AP2A2, SLC25A34, KLHL10, HAPLN4, UBE2Q1, BHLHE41, RBM4, PTCHD3, SYT8, PRPH, CLIP1, MYO18B, DDI2, IL12A, CSTF2, FUBP3, ARF3, NSG1, RNF114, NTSR1, TAF1B, GTF3C6, DUSP15, ITPKA, DNTTIP1, FOXF1, AAMP, SOX8, SF3A2, SCN3B, CENATAC, ASIC2, P4HTM, ARID3C, EREG, RALGAPA2, GPN1, EEIG2, FOXF2, MTSS1, AXIN2, SNTA1, SOX7, NECAB2, REST, KLF5, TRIM45, PRKN, PLTP, XKR8, AR, EIF2B3, RBP5, REM1, RPL39, SPOCK2, TMEM233, CCDC191, STK38, IDH3A, TMEM201, PALM, BTF3, ANAPC1, ARX, PDF, TEX14, SURF4, USE1, AIF1L, GK5, CASKIN2, CRIM1, CCKBR, FZD4, CBFA2T3, ST6GALNAC2, OLIG3, CTH, ARHGAP19, AGRN, SHISA9, EIF4EBP1, NIPSNAP1, RXYLT1, NR5A2, RASGRF1, PIGP, MFHAS1, EMC8, ENOX1, SNCB, NUP62, FAXC, ZNF70, ERLIN1, PLCL2, ZNF423, DGKZ, MAP7D1, PRUNE2, MED19, KCNB1, GAB3, GAS6, TARS2, NR0B1, RBMS1, PTN, CYP1B1, PID1, IGSF9, PCDHGC3, SQSTM1, UNC45B, NMT1, PABIR1, SRRM3, MXRA5, NDUFS8, PCSK6, FBN3, PIK3R3, TCERG1L, SDK2, PGAP1, C1orf232, SNRNP40, C1QL3, KIAA1191, MARCHF4, TUBB6, ADM, LSAMP, CECR2, CLDN10, KIF18A, PAWR, ATE1, ZNF385C, DOK4, HDAC3, DUSP6, DHX36, NPC1, LIMA1, CTSK, E4F1, LMO2, IRF7, AARSD1, CPLX3, DGKQ, RHBDL3, CLEC18A, RHOT2, MIGA1, KCNA2, TCF12, PRADC1, TWF2, VCF1, GSTT2B, STX1A, SNAI1, DDIT4, UNCX, NOC2L, SLC7A3, IGFBP3, ZCCHC2, DCLRE1B, KCNAB1, GHITM, TSPAN1, KCNJ3, KIF11, CAPZA1, LONRF3, KCNS1, MSH5, GRIP2, ZFHX3, NMNAT2, S100A13, BARHL2, CSPG4, PKP2, NR4A2, RPS17, SAP130, SOX21, GRK3, ZNF598, RAB35, KL, ISOC1, CCDC47, CLK3, MT-CO3, CRLF1, DPYSL2, HSPA4, PARP12, GABRB3, HIC1, ARL6IP1, TIPE3, FRMD4B, TMEM125, IGF2, VAPB, DNAJC16, MST1, IMPDH2, EFNA3, WIPI1, CAST, PPM1D, CKB, CLEC19A, BCAS2, RASL10B, SPC25, LMX1A, MRPL12, INPP5J, CENPV, IGFBP1, INA, FRMD5, TRIM47, ATP6V0B, SMG5, CDC123, SCAMP5, CYB5D2, RIT1, PEBP1, DENND11, S100A4, TIAM1, PARP9, KLHL14, TXNL1, BSPRY, TRIM39, CD93, ABCB9, OCRL, KIF13A, RACGAP1, TWF1, FRRS1L, ADAM9, PHC3, TOE1, SLC7A5, GDAP1, GABRD, DHTKD1, FBXO39, OSTM1, ASTL, GPRC5C, HHIPL1, ZC3H11A, TNK2, NKX2-1, THBS1, MSS51, ZDHHC23, EIF4EBP2, RUMY1, EIF4E3, CDC20, SHISA4, ITGAV, ST8SIA1, BAG2, PCDH19, ATG9A, SAMD4A, DTX3L, LSM4, CARNMT1, XKRX, KCNE3, PATL1, CAPN15, RAB26, ANGPTL4, HECTD2, BMP4, CDK5RAP3, ASF1A, AUTS2, PHACTR1, BACE2, ADGRB2, NAGA, MLX, EOMES, PIWIL1, SEMA3F, UBALD1, SYNJ2, RPH3A, PCSK9, ACOT7, MAP1S, EXOC8, SLC5A6, ZNF521, EMP2, RBM27, LY75, FGF14, RDX, SOX17, SEPTIN7, KLF10, SOX1, SPECC1, R3HDM1, ANTKMT, HELT, VPS45, DACT2

Column: Table_15.XLSX-input_gene_lists-CpH; Table_14.XLSX-age-gene_symbol
Genes (838): TAS1R1, ZNF593, PDE7B, MT-CO3, DGKZ, SIX2, SNRPG, KPNB1, SLC27A4, RPL35A, PIANP, IGDCC3, NR4A1, CDK3, COPE, C1orf159, TCF25, KLF4, NKX2-4, RFLNA, KXD1, EIF4G3, ADD2, RBP5, TNR, SEMA3F, INPP5J, WWC1, UTP4, GSTT2B, RASL10B, PHETA1, NUP160, SEPTIN4, MTNR1B, TAF7, CLEC19A, NR4A2, THAP4, IFITM10, WNT1, MAB21L4, TBR1, EMC8, GABRA1, CABP7, EFNB1, RBM4, TLE3, FBLN2, VANGL2, LRWD1, DDX43, TRMT61B, HCN4, HMGCL, CLRN1, SP1, FLI1, MCF2, NLGN3, BIN3, TCERG1, SLC38A2, GSX1, FOXL1, MT-CO1, TNK2, SMAD3, GALR1, ONECUT2, CDT1, PRKDC, GPD2, MEX3A, CPAMD8, GPAT2, STARD8, NCAPH2, CHCHD10, AFF3, SEPTIN9, SH3PXD2B, ELL, ABR, USP13, PDF, SHISA2, PLA2G10, CITED4, APBB3, CCNL2, ASS1, CADPS, TRIM39, UBFD1, IGF2, PLXNA2, SMG6, DALRD3, DYNC1I1, WNT7B, DTX3L, ZNF710, UBE3A, NECAB3, SLC4A3, SLIT1, CMTM3, PARL, POLR1E, SYT8, TMX2, DCTN6, TUBB2A, CCT3, ZFAND2A, SMARCA4, B3GNT5, BARHL2, ZGRF1, RAP1GAP2, C17orf58, ACBD6, VAX1, DTNBP1, LHX2, LLGL1, P2RX3, MRPS12, RAB34, DLGAP4, PAX6, GNAO1, TSTD2, ANKRD13D, FANCE, SLC4A2, TP73, ZNF423, SORD, HVCN1, VWCE, RNF220, CNTNAP1, FMOD, OVOL2, MAPT, CRTAC1, PLPBP, REM1, HEYL, ECE2, EXOC6B, TNRC6A, PMEL, POLR2E, SNTA1, HES6, NAPB, CFAP73, TTLL13, BORCS8, MIP, FURIN, FMNL3, PLEC, PHF2, GALNT18, S100A13, MEGF6, SDK2, RPL35, RPS8, HK2, GABRG3, DUSP23, LCMT1, NAA80, ST8SIA2, PLTP, BRI3BP, USP43, SLC27A3, SKI, ADGRD2, TMEM266, P4HA2, R3HDM4, MT-CO2, NSA2, ADAM23, FOXO3, MXD4, OSTM1, TMEM170A, TPM3, COLGALT2, HDHD3, CEP131, TOR3A, NKAPD1, KLHL12, GPATCH1, SLC43A3, SPOCK2, CCDC102A, PROK2, POLR2I, COL7A1, SLC49A3, ATP2B4, INPPL1, OASL, GPD1, MKRN2, OPN1SW, CAMK2A, ANKRD13B, ACTG1, PRDM8, SLC7A10, TERF2, MKX, SLC17A9, FUCA1, PLLP, SNAI1, ILF3, MYO1A, ENTPD8, RPS15A, C1orf232, P2RY6, IDH2, RBM7, DPH2, SKOR1, NHERF2, GATA2, LMBR1L, DDIT4, GNG11, SHISA6, COL13A1, FGF1, POLDIP2, SCAMP2, MEX3D, KLF8, NEUROD2, PHYHIP, HELT, NKX6-2, KCNB1, TOPORS, CRIP1, FBXO41, ONECUT1, FGFR1, XPO5, EMC6, STAMBP, SAMD4A, USP2, ESS2, ENO4, ZFHX3, RPL37A, EBF2, SLC5A6, RRP7A, GUK1, MT-CYB, CRYBA4, SLC32A1, H3-3B, CAD, CFAP70, HMCN2, TCERG1L, SYNPO, CASKIN2, FGF18, EIF1AX, ALX4, FOXF2, SPEG, AKR1D1, SYT12, FRMD4B, C1QL3, DCTN4, QSOX1, SLC39A11, KSR2, LHX9, RPL26, CEBPB, SCARF1, GRK2, CBX4, HIP1, SCRIB, AMH, S100A4, CACNA1B, FRMD5, DBN1, CDK5RAP3, DLL4, IMPDH2, MKNK2, ZNF385C, RTCA, MSS51, SPRYD7, PITPNM1, CACNA1H, MSI2, SLCO5A1, NDST4, ARHGEF11, FRMPD1, FEZF2, CBX8, ACE, CIITA, PSD, NCAN, ADGRD1, RHOG, YIPF6, NR2F6, MEIS2, CLP1, FANCM, MAPRE3, KCNAB1, JMJD8, DNMT1, PANK2, SLC38A10, LIMD2, FOXF1, FSTL1, BRD7, FLNC, MCTS1, E2F4, ZIC1, FUNDC1, ANKRD9, TRA2B, NEFM, PAK5, FLNB, ADORA2B, SACK1G, BSPRY, LAMB1, KLHL11, ANXA4, HSPB8, UBAP2, RNF166, XRN1, RPL13A, P3H4, NHP2, SLC37A4, PPL, TMEM132D, PDK2, PIGP, INKA1, GALNS, VTN, PRKN, NEFL, HSPA4, COX14, RIMBP2, RB1, SEMA4B, LAMB2, PABIR1, P4HTM, FDXR, CACNG4, UNCX, DOT1L, TRIM46, GALNT14, DGKG, ZC3H11A, P4HB, MFAP2, RFXANK, ZBTB48, LEF1, ABTB1, VBP1, RGS11, USE1, CDA, OSBP2, SOX3, ABI2, FOXC2, NUDCD3, GATAD2A, SLC25A5, CDC42, ARX, CNMD, KMT5A, SCN3B, KRAS, N4BP3, ARFGEF2, CIB3, MEGF11, VSIG10, KIAA2013, ADRA2A, MFAP1, MED24, NIPSNAP1, PNN, PLCG1, PWP2, RAD51, CPLX3, DRG1, STIM1, DHX58, SH3RF2, ERI3, MAB21L2, ADAM9, MMGT1, RPH3A, POLRMT, NALF2, MYC, SLC25A48, FSCN2, SRRM3, WNT5A, PPM1G, ACOT7, MT-ND2, EMX2, ELN, CRLF1, ERP29, NTN1, PEBP1, GALNT7, BAX, PCDH19, PDGFD, NFIC, DSCAML1, SLC7A5, KCNS1, CCDC124, INTS15, MAPK8IP2, SNRNP40, MIDN, RPL23A, NR5A2, DMD, NAPEPLD, MCRIP2, MRPL43, ST6GALNAC4, BTBD17, TMEM35B, RRM2, BAIAP2, VPS25, ANGPT4, RASGRF1, LDLRAP1, TSPAN6, PRPS1, GSR, CXCL12, GNA12, GJD2, HCRT, RAD54L2, ATG7, MED30, DYNLL1, USP36, SF3A2, LHX1, CYGB, AGBL5, FOXO1, SBDS, MPEG1, PAWR, PISD, KIF12, FASTK, FLT1, KL, MSL1, ALKBH4, SRPX2, FAXDC2, SDF2L1, RARG, PPP1CA, HNRNPA2B1, SHROOM3, SRA1, MT3, SLITRK5, SOX5, IGFBP3, RANBP3, COA4, PLAAT1, SYT7, RPS6KA1, UBA7, VMA12, TMTC4, SH2B3, CD93, POLR1B, CDCA7, GALNT5, CRB2, ZIC4, SLC4A11, MN1, SLAMF1, LAMP5, CORO6, SNRPB, PYROXD2, GDF11, PIK3R2, ASPG, DPYSL5, CABP2, TAC1, FAT2, HAPLN4, OPHN1, ADAMTS10, NECAP1, KCTD16, XKRX, CHEK1, NEU4, INPP5A, PTGS1, PIGK, SOX7, RBL1, PTCHD3, EHBP1, CFAP57, NAAA, CCDC137, SOX8, LMF1, LBH, TUBA1A, ASIC1, ATP6V0B, GM2A, STARD3, MAPK14, UBTF, CELF3, CPNE9, EFNA3, PDRG1, ADGRA2, PDGFRB, WDHD1, NES, CCDC191, RBMX, UNC5A, DRC7, SLC30A3, RBM45, PLPP3, FGF22, TPBG, NEUROG3, DCAKD, PRKD1, PDLIM7, OBSL1, ENTPD4, HIC1, NSUN4, SERPING1, SLC12A5, AP3S2, PCNA, SCAPER, HNRNPDL, RHOT2, SEC31A, KLC4, EIF4EBP1, FSCN1, FRA10AC1, RAB26, C2CD4C, DNMBP, B3GNT4, PAN2, NDUFAB1, CADM1, VCF1, XKR8, COL9A1, FEM1B, TEDC1, SLC22A5, NKX6-1, SHCBP1, PHF13, DLX5, AK5, TPD52L2, SFMBT2, SDC3, C1orf21, H2AZ2, PITX2, AIP, ACSF3, FRAS1, HAPLN3, POLD3, AK4, FGF9, H1-0, RGS9, TCF15, FOS, MBNL1, GIPC2, BMP2, ITGA9, TCF12, MTSS2, CFAP74, SLC61A1, ATP5MC1, TARBP2, RASSF1, DCX, ORMDL3, VAV2, COX6A1, SETD1A, WNT2, ZNF276, COMP, QPCT, ASIC4, ERBB2, CAMTA1, FOXJ1, ADGRB2, ATP5F1B, SIKE1, SOX9, UBASH3B, UBTD1, B3GAT2, RPS6KB2, KIF18A, CSTF2, TMEM163, ARL2BP, NEUROD4, LMO2, GRB2, THOC5, COL12A1, UBE2Q1, WDR7, RIPK4, NPLOC4, PTRHD1, SIRT7, ARHGEF4, MAST3, TRIM45, ZBTB16, PID1, SCUBE3, NMT1, MRPS26, ASPSCR1, NOL12, TBX2, PNMT, PALM, ANKRD34C, DLX1, TPP1, CRYBB3, STAT1, KCNN1, RBPMS, CELSR3, GIT1, CD55, REXO1, SLC25A1, ASH2L, IGSF9, BUB3, SEZ6, NSUN7, CSF3R, ANKRD66, HPSE2, FOXP2, POLR2L, KCNH4, RCN2, XBP1, VSTM2L, NRBP1, SLC25A14, DAB2IP, ARHGAP19, SUGP2, ZFAND2B, SLC30A2, EPC2, ZIC3, RELT, RPS20, KIF4A, PDE1B, RASSF8, DGUOK, TMEM51, PCDHB3, LHX6, FEZ1, NHLH2, SSRP1, ZC3H18, FKBP10, SUSD3, SLC52A3, S100A1, GNG7, SLC5A11, GPN1, RPL29, HSPB2, TMEM222, NICN1, PDZRN3, PLEKHG5, RPLP2, YJU2, BCL11A, ZNF70, PBX3, NUP62, MAT2A, WDR73, LRRC3C, EMILIN1, AGRP, GJB1, GRAMD1C, CWC25, NET1, NR2E1, CALN1, CENATAC, EBF3, POPDC3, NDP, IFRD2, TSPAN2, PIK3R3, TM6SF2, PRKCB, AUTS2, WHRN, SATB2, NOP10, SMARCB1, ATP5MG, CTH, HES1, ERN2, LYPLA2, SFRP1, MCF2L2, SLX9, IGSF9B, LRBA, NIN, RAX, LCMT2, DTL, CNOT12, CDC6, TEX264, ARF6, SIK3, TMEM41A, NEGR1, CNP, HEY2, ELAPOR1, FNDC4, STK32C, TUBG1, LARGE2, PSMD5, POLE4, SHISA9
